Gene lists read by software from the paper's tables and supplementary files (Rummagene). Names were converted to human gene symbols, whatever the organism studied; row order is not kept.

Genes (6): TAS1R3, TRPM5, HSPG2, NLRP3, IL1B, TAS1R2
Column: JDR2018-7078214.nxml--Gene

Paper: PMC5838486
